Paper: PMC10262578
Source: Rummagene, which extracts columns of genes from supplementary tables. Genes are given as human symbols even where the study used another organism, and not in the table's order.

Column: 13018_2023_Article_3846.nxml--Primer
Caption: using a micro-nucleic acid protein concentration meter (Bio-Sun, China) to measure absorbance values at **2**  Primers used in this studySOX9COL2A1AggrecanGAPDHDNM1LOPA1RELATNFRSF1B
Genes (7): SOX9, OPA1, TNFRSF1B, RELA, DNM1L, COL2A1, GAPDH
